Paper: PMC12289493
Gene lists read by software from the paper's tables and supplementary files (Rummagene). Names were converted to human gene symbols, whatever the organism studied; row order is not kept.

Column: Table1.docx-0-Gene
Genes (11): CEBPD, ARPC1B, GADD45B, S100A4, BTG2, EGR1, ATF3, JUN, RHOB, GDF15, DDIT4
